Paper: PMC5598070
Source: Rummagene, which extracts columns of genes from supplementary tables. Genes are given as human symbols even where the study used another organism, and not in the table's order.

Column: 13567_2017_Article_456.nxml--Gene_name
Caption: got differentially expressed genes related to antigen processing and presentation in KEGG pathway (Table **3**)  Genes listed involved in multiple cell biological processes after CHv and CHa infectionMHC1TAP1TAP2β2mLGMNCD74MHC2GILTIFNGR1CSF2RBSF18PDGFRBSF21CX3CL1CCL19TGFB3CNTFRFLT1FLT4IL22RA2IL15TNFSF13BEGFRPIK3CBIL3RBIKKACASP6HSPG2HS3ST5TUBA1CTUBA1BKIF14ACTA2ACTG2AFAP1L2MYL9MYH11LMNA
Genes (32): CASP6, FLT1, IL15, CNTFR, CCL19, AFAP1L2, TUBA1B, TUBA1C, ACTA2, IFNGR1, LMNA, TAP2, CD74, TGFB3, TAP1, HSPG2, CSF2RB, FLT4, TNFSF13B, PIK3CB, EGFR, ACTG2, PDGFRB, CX3CL1, KIF14, LGMN, MYL9, IL22RA2, HS3ST5, IFI30, CHUK, MYH11
